Source: Rummagene, which extracts columns of genes from supplementary tables. Genes are given as human symbols even where the study used another organism, and not in the table's order.

Genes (265): A2M ACTA2 ACTN1 ADAMTS1 AEBP1 AKNA ANXA2 APOE APP ARHGDIB ASRGL1 ATF3 BCL11B BEX3 BGN BIRC3 BTG1 C11orf96 C1R C1S C3 C7 CALD1 CALM1 CAPS CAV1 CAVIN1 CCL2 CCL5 CCR7 CD2 CD24 CD247 CD37 CD3D CD3E CD44 CD48 CD52 CD53 CD59 CD6 CD63 CD69 CD8A CD9 CDKN1C CEBPD CELF2 CFB CKB CLDN3 CLDN4 CLK1 CLU CNOT6L COL18A1 COL1A1 COL1A2 COL3A1 COL4A1 COL4A2 COL5A1 COL5A2 COL6A1 COL6A2 COL6A3 CPE CREM CRIP2 CRYAB CRYBG1 CSRP1 CST3 CTHRC1 CTSB CTSL CTTN CXCL1 CXCL2 CXCL3 CXCR4 CYTIP DCN DDX3X DEPP1 DNAJA1 DSTN DUSP4 EGR1 EIF1 ELF1 ELF3 EMB EMP1 EPCAM ETS1 EVI2B FBLN1 FLI1 FN1 FOXJ1 FSTL1 FXYD3 FYB1 FYN GAS6 GPNMB GPR171 GPX3 GSN GSTP1 GTF2B GZMA GZMK HCST HDLBP HECA HES1 HLA-B HSP90AA1 HSPB1 HSPG2 HTRA1 ICOS ID4 IDI1 IER3 IFI27 IFITM3 IFNG IGFBP4 IGFBP5 IGFBP7 IKZF1 IKZF3 IL2RB IL2RG IL32 IL7R IQGAP2 ISG20 ITK KCTD12 KLF4 KLRB1 KRT17 KRT18 KRT19 KRT7 KRT8 LAMA5 LAPTM4B LAPTM5 LCN2 LCP1 LGALS3BP LRP1 LTB LUM MAFB MAL2 MDK MGP MS4A1 MSLN MT1A MT1E MT1M MT2A MUC1 MUC16 MYL9 MYLK NKG7 NNMT NPC2 NR2F2 NR4A2 NR4A3 NUPR1 PAG1 PALLD PARP8 PDE4B PDK4 PIK3IP1 PIP4K2A PLXNB2 PRDX5 PSAP PTGER4 PTPRC PTPRF RAC2 RARRES2 RBP1 RGCC RGS1 RHOH RNASE1 RND3 RNF125 RNF139 RORA RRAD RUNX3 S100A13 S100A6 SAMSN1 SC5D SCGB2A1 SELENOK SELENOP SELL SERPINE1 SERPING1 SERPINH1 SFRP4 SH2D1A SH3BGRL3 SLA SLC2A3 SLC40A1 SLPI SMAP2 SMCHD1 SOX17 SOX4 SPARC SPARCL1 SPINT2 SPON1 SRGN STK17A STK17B TACSTD2 TAGAP TAGLN TCEAL9 TENT5C THBS1 THBS2 TIMP1 TIMP2 TIMP3 TM4SF1 TNFAIP2 TNFAIP3 TPM1 TPPP3 TSC22D1 TSC22D3 TSPAN3 TUBA4A UBB VCAN VEGFA WFDC2 WIPF1 YBX3 YPEL5 ZC3HAV1 ZFP36L2 ZNF331
Column: Table_2.xlsx-Sheet1-ID
Caption: external validation GEO datasets. 265 CD4TGs were harvested finally. The genes list was in **Supplementary Table 2**  The list of CD4+ conventional T cells-related genes  Click here for additional data file

Genes (8): CD3D DCN HLA-DQB1 JCHAIN KRT19 MS4A1 MYH11 VWF
Column: Table_1.xlsx-Sheet1-Markers
Caption: re-analysed using R package Seurat. The markers for each cell type were listed in **Supplementary Table 1**  Cell markers of cell subsets  Click here for additional data file

Genes (9): CD14 CD3E CD79A CLDN5 KRT18 LUM MKI67 MZB1 RGS5
Column: Table_1.xlsx-Sheet1-Unnamed_2
Caption: re-analysed using R package Seurat. The markers for each cell type were listed in **Supplementary Table 1**  Cell markers of cell subsets  Click here for additional data file

Genes (9): C1QA CD8A CDH5 CXCR4 FBLN1 LCN2 MT1A PRDM1 TOP2A
Column: Table_1.xlsx-Sheet1-Unnamed_3
Caption: re-analysed using R package Seurat. The markers for each cell type were listed in **Supplementary Table 1**  Cell markers of cell subsets  Click here for additional data file

Genes (9): C1QB CD8B EMCN ENAM HMGB2 IL7R LY6E MCAM PTGDS
Column: Table_1.xlsx-Sheet1-Unnamed_4
Caption: re-analysed using R package Seurat. The markers for each cell type were listed in **Supplementary Table 1**  Cell markers of cell subsets  Click here for additional data file

Genes (8): ACKR1 BIRC5 CD79B DPT FCER1G GJA4 IFNG LTB
Column: Table_1.xlsx-Sheet1-Unnamed_5
Caption: re-analysed using R package Seurat. The markers for each cell type were listed in **Supplementary Table 1**  Cell markers of cell subsets  Click here for additional data file

Genes (19): CCL5 CCR7 CD2 CD247 CD3D CD6 CXCR4 DNAJA1 GPR171 ICOS IFNG IL2RB IL2RG ITK KLRB1 MYLK RHOH SPON1 TSC22D1
Column: Table_3.xlsx-Sheet1-ID
Caption: genes in OS and found nineteen genes. The list of the genes was in **Supplementary Table 3**  The genes list after performing univariate Cox regression analysis  Click here for additional data file

Genes (11): CCR7 CD3D DNAJA1 ICOS IFNG IL2RB ITK KLRB1 MYLK SPON1 TSC22D1
Column: Table_9.xlsx-Sheet1-gene
Caption: was performed using QuantStudio(TM) 7 Flex System. The primer sequences used were listed in **Supplementary Table 9**  11 risk genes primer sequences  Click here for additional data file

Genes (19): CCL19 COL26A1 CXCL13 CXCL9 CYP4A11 CYSLTR1 ICOS IRF4 KRT4 LAX1 MS4A8 NKAIN4 OR2I1 PKHD1L1 PLA2G2D RUNDC3A TMEM145 TMEM151A UGT2B17
Column: Table_7.xlsx-riskDiff-gene
Caption: comparison was shown in Figure 8A . The detailed differential genes information was in **Supplementary Table 7**  Differential genes information between high-risk and low-risk subgroups  Click here for additional data file

Paper: PMC10104164
